Paper: PMC9552422
Source: Rummagene, which extracts columns of genes from supplementary tables. Genes are given as human symbols even where the study used another organism, and not in the table's order.

Column: 12864_2022_8923_MOESM2_ESM.xlsx-Proteins-Unnamed_27
Caption: To identify the potential mechanisms associated with these regulatory effects of lncMYOZ**2**  Additional file 2
Genes (104): MOGS, RPSA, PRDX3, COX5B, TUBB1, CAV1, PSMC1, EHD2, GOT2, HSP90B1, PDXK, LDHA, RPL11, GPI, DLST, CYCS, ITGB1, PHGDH, HADHA, RPS6, TXN, FTL, CS, GLUD1, ERH, ATP6V1A, CAPZA2, CNDP2, COPB2, GNAI2, FLNC, PPIA, DAD1, CTSK, HBB, CCT7, ACADSB, PPOX, PRDX6, MIF, LMNA, RPL27, ARG2, RPL6, NME3, ALDH2, SERPINA1, PSMB6, TFRC, ARPC1B, CSTB, ARPC3, PSMD1, CAPZB, NCLN, ESD, ALDH18A1, VDAC1, ANXA2, THBS1, RPS18, CALR, IDH2, RPS13, NME2, OAT, OTUB1, PRDX2, ABCF1, MYL9, RARS1, NDUFS1, ACTB, TIAL1, UGP2, RPS20, ILF2, DYNLL1, RPS26, RPN1, FABP3, QDPR, SUCLG2, COPA, RAB10, ACADM, VDAC2, DNAJB11, TPM4, JUP, SCARB2, HMOX1, GAPDH, VAT1, RPL23, RPL13, RAE1, ACAA2, OSBPL8, DDX21, AKR1B1, NLRX1, HNRNPF, DPM1
